Gene lists read by software from the paper's tables and supplementary files (Rummagene). Names were converted to human gene symbols, whatever the organism studied; row order is not kept.

Genes (5): APC, AXIN1, AXIN2, CCN6, CTNNB1
Column: v1.xml-Table_1-Gene

Paper: PMC3060761
